Paper: PMC4742005
Gene lists read by software from the paper's tables and supplementary files (Rummagene). Names were converted to human gene symbols, whatever the organism studied; row order is not kept.

Column: oncotarget-06-38360.nxml--Unnamed_8
Caption: the putative breakpoints were designed to validate the existence and the somatic nature of **2**  Patient-specific chromosomal rearrangements used for ctDNA monitoringTP53BP2ZMAT4, NEBFHIT−PHACTR1PRMT8ADIPOR2JUP
Genes (6): JUP ADIPOR2 PHACTR1 PRMT8 TP53BP2 FHIT
